Gene lists read by software from the paper's tables and supplementary files (Rummagene). Names were converted to human gene symbols, whatever the organism studied; row order is not kept.

Genes (12): H2AC11, KAT5, LGR5, LIMCH1, MFF, MLNR, MYH7B, NMNAT2, PLPPR3, PRDM16, STOX1, TRIM41
Column: 40035_2016_Article_69.nxml--Gene
Caption: human genome. Stringent filtering of whole-exome sequencing data for rare genetic variants (using dbSNP, **1**)  List of potentially disease-causative, heterozygous variants based on whole-exome sequencing indicating gene (Gene), reference sequence (RefSeq), mutation within the gene sequence (MutCDNA), position of the mutation within the genome according to hg38 (Position), mutation within the protein sequence (MutProt), type of mutation (Type), chromosome location (Chr), allele frequency (AL), number of affected exon (MutPos) and consequence of mutation (Consequence)HIST1H2AGKAT5LGR5LIMCH1LPPR3MFFMLNRMYH7BNMNAT2PRDM16STOX1TRIM41

Paper: PMC5187649
